Gene lists read by software from the paper's tables and supplementary files (Rummagene). Names were converted to human gene symbols, whatever the organism studied; row order is not kept.

Genes (27): EGFR, PALB2, ATM, RAD51B, RECQL4, RAD51C, BRCA2, CHEK2, ESR1, RAD51D, MRE11, BRCA1, CDH1, ESR2, RECQL5, BLM, PIK3CA, BRIP1, ERBB4, RAD50, ERBB2, ERBB3, PGR, BARD1, NF1, WRN, FANCC
Column: Table1.XLSX-brca_tsg_hg38-Gene
Caption: Click here for additional data file

Genes (6): ESR1, RAD51C, NF1, FANCC, BRIP1, CDH1
Column: fcell-10-854640.nxml--Gene
Caption: 19 cases, we reported that there were seven fusion genes observed in six patients (**Table 2**)  Fusion genes detected in tumor samplesRECQL5; SMIM6FANCCBRIP1RAD51CCDH1NF1ESR1

Paper: PMC9043247
